Paper: PMC10849790 (part 2 of 7)
Source: Rummagene, which extracts columns of genes from supplementary tables. Genes are given as human symbols even where the study used another organism, and not in the table's order.

Column: CPR-57-e13545-s011.xlsx-muscle_vs_macrophage-label
Genes (33): KARS1, CRIP1, PGLS, SRSF7, RAD23A, PSMA2, MYL12A, NTMT1, CAPZB, NSA2, PDCD5, TPM1, ETFA, ACAD9, ANXA1, SPP1, SOD1, DYNC1H1, MYL9, EIF3F, TPM3, ACTG1, CCT2, TPM2, PSMB7, PNN, IMPDH2, RPS24, S100A10, ATIC, CCT8, PSMB1, ATP5F1C

Column: CPR-57-e13545-s011.xlsx-muscle_vs_epithelial-gene_short_name
Genes (568): SPTAN1, RPL8, NDUFB5, STMP1, SSB, SAP18, RPSA2, HSP90B1, C1QBP, GTF2A2, PPA1, NHP2, PDGFD, PIN4, MRPL35, CCT6A, RPS29, ATP5MC1, CSNK1A1, ZNF706, NIFK, PSMC3, H2AZ2, RNH1, PSMA7, PFDN1, HINT2, LLPH, EIF3G, SPCS3, DNAJC8, MAGOH, PPID, EIF3M, MRAS, SELENOK, ARPC4, PRDX3, CD99, EIF3L, UQCRQ, NDFIP1, HNRNPR, EIF5A2, NIP7, DSTN, ATP5F1B, ATOX1, FKBP1A, MSN, NPM3, PSMA2, PPFIBP1, MICOS13, SPTBN1, EEF1A2, RPL7, SNRPE, DCTN2, PSMC5, RAB7A, GLRX3, GSPT2, TMSB15B, SAT1, VIM, YWHAH, ILF2, SUMO3, NDUFB6, RPL3, CRYAB, H2AZ1, EIF3F, COX7C, RBM24, ATP5PD, VDAC2, RDX, CBX3, DNAJC7, RPS20, FERMT2, AKAP9, CCT5, RPL35A, PABPC1, FXR1, DNAJC2, MRPL51, RPL7A, MPC2, LMNA, SYNCRIP, HSP90AA1, HNRNPH3, PFDN6, CST3, RPL9, COX7B, ATP5MF, PSMA1, PPIA, RPL13, SLC25A3, TMEM258, ZC3H15, SSR2, RPS11, MRPS21, HMGB2, POLR2F, TXN, PACSIN3, POLR2L, RPS3, EBNA1BP2, ATRX, HNRNPDL, TIMP3, SNU13, BSG, RPL22L1, RPS10, ITGB1, DYNLRB1, PHB1, DAD1, NDUFB2, SNRPN, LAMTOR2, TNNT3, TPM3, CALM1, COX7A2, TMEM9B, RPL10A, CDKN1B, PSMB6, RPL32, PSMD12, JPT1, ENO1, PSMD6, COX5B, SDHAF2, PPP1CA, GNL3, IPO7, SUMO2, CCT8, PSMB3, RPL26L1, IMPDH2, PFDN2, EIF3I, HNRNPA2B1, CAVIN4, GNG5, ACP1, HSPD1, RPL18A, PSMA5, EIF2S2, MT4, MRPL28, SLC25A6, UBE2G2, EIF1AX, RPS17, UQCRB, TPM2, TNNT2, NDUFA5, EEF1B2, SVBP, RPS27A, PFDN5, TNNI2, SRSF3, SLC25A5, TOMM6, RPS6, RACK1, HSBP1, RPL4, RAD23A, RPS14, STMN1, RPL37, HNRNPU, KPNA4, COXFA4, RPL36AL, DES, TPT1, DOHH, POLR2I, SEC61G, RAN, IFT20, AHSA1, TIMM10, ROMO1, RPL30, UQCR10, EDF1, RPL5, RPLP2, NSA2, TOMM7, PFDN4, SNRNP27, RPL21, ALDOC, CCND1, GLRX5, HSPA8, BTF3L4, RPS12, TIMP2, MRPL33, GPX4, MRPL9, NDUFB3, U2AF1, RPL6, TBL1X, CWC15, TIMM17B, ATP5MK, RPL34, ATP5PF, YWHAB, ARCN1, RSL24D1, MRPL18, PRKAR1A, SUB1, MRPL44, S100A11, RPL27A, S100A10, ACTA1, PTBP1, ATOH8, MRPL23, NDUFB7, PSMC6, UQCR11, HNRNPH2, EIF5B, RPS4Y1, BZW2, CHCHD10, TOMM40L, NCOR2, NDUFC2, PRELID1, NDUFB4, GTPBP4, COL1A1, NDUFB9, COX6C, SPCS1, SOD1, PGLS, LDHB, ACTG1, NOP53, HMGB3, AURKAIP1, NMRK2, EIF1, CD47, ALYREF, AARS1, SNAPIN, ZNF207, RPL27, SNRPF, ARL6IP5, EIF3A, CYCS, PARP1, NME2, RPS2, TCOF1, ASNS, BTF3, PNRC1, NPM1, NDUFB1, LAMTOR5, NDUFV2, SERP1, GADD45B, UQCRC1, POMP, COX4I1, RPL17, DLGAP4, METAP2, ATP5PB, MRPL12, MRPL27, GSTM3, DBI, UQCRC2, ATIC, HSP90AB1, GAPDH, PDCD5, EIF5, GADD45A, FTH1, UCHL5, SNRPD3, TNNC1, TMEM223, RPL19, TNNT1, PSMD2, MICOS10, NDUFB8, EIF6, ATP5MC3, UBE2D3, NDUFAB1, FXYD6, MAIP1, RPL29, MRPL43, ADH4, PDIA3, RBX1, TXNDC17, RPS16, TNNI1, COPE, NDUFS3, ACTC1, ARPC2, SET, BCAP31, TPM1, H3-5, PGK2, FAM133B, SMDT1, MANF, TMED10, RPS8, RPL7L1, RPL35, HDGF, RPS15A, CSRP2, PSMB1, TCP1, CDH15, MRPL57, NUS1, GCLM, ACAD9, NUCKS1, KARS1, NAP1L1, VAPB, RPS15, RBIS, URM1, RPLP1, GPC1, S100A6, RPS24, BASP1, MYH10, SMARCE1, KPNB1, MYOG, RPL15, NDUFV3, ATP5F1C, TMSB4X, NDUFA10, EIF3J, ATP5F1D, NUDT16L1, HNRNPA3, EIF2S3, FKBP3, RPL36, ABCE1, EIF4EBP1, TCF12, ARPC1A, BZW1, CAPZA1, TBCA, RPL24, CHURC1, CDV3, NTMT1, HMGB1, PRRC2C, PSMD3, PSMB7, CSRP1, FDPS, ANKRD1, RPS3A, NOP56, PNN, SRP14, UBE2N, EIF4A3, PSMA6, NDUFA8, MBNL3, NDUFS7, MDK, MYL11, ANXA2, CHMP4B, PSMC1, ATP5ME, BRI3, VCP, EIF3E, BUD31, SEC61B, OCM2, EEF1A1, NDUFA13, RPS21, FAU, MYL9, PSMC2, NUCLEOLIN, PSMD1, HSPE1, POLR2E, PPDPF, RPL23A, PPIL1, COX6A1, H3-3B, TIMM13, SFPQ, RPN1, PDCL3, RPL39L, ARL1, SRSF7, SRP9, EPRS1, TOMM20, HSPA5, NOP58, COX5A, ERH, ID1, RPS19, LSM3, TRA2B, HYPK, PRDX1, MYL12A, DKC1, MCTS1, PSMD7, CIAO2B, SKP1, GHITM, SSBP1, CACYBP, HNRNPAB, PSMB2, MYH9, HNRNPA1, ZNF593, NDUFS4, PTP4A2, UBL5, UQCRHL, RANBP1, PSMA3, SLIRP, EEF1D, NOP16, ATP6V0C, RAB1B, RPL23, NDUFA12, RPS28, NEXN, CCT2, DNAJA2, PSMD14, RPL38, PHLDA2, ETFA, RAB6A, EIF3H, CAPZB, NDUFA6, PSMD4, TPI1, PSMB4, COX17, GPI, CKB, MAPRE1, RPL22, YBX1, ATP5MJ, RPS13, RPLP0, SF3B6, EIF2S1, MCRS1, HDAC2, CALM2, NDUFB10, EIF4G2, SERBP1, ANP32B, PPIG, RPL14, ARGLU1, FABP3, MYL1, DDX5, EEF2, TMED2, CDC5L, OLA1, THRAP3, NACA, RPL12, MRTO4, ACTB, AIMP1, RPL37A, UBE2F, EIF3D, TNNC2, RPL11, RPS23, RPL31, NASP, NDUFS5, ACAA2, CD81, UBE2D2, NDUFS8, HSPB1, PPIB, MDH2, THOC7, PSMA4, YBX3, RPS7, PAFAH1B1, RALBP1, SNRPD1, UBA52

Column: CPR-57-e13545-s011.xlsx-muscle_vs_epithelial-label
Genes (33): TPM1, TPM3, RANBP1, MDK, GADD45B, PPIG, ATP5F1C, SPTBN1, ZNF207, SF3B6, NUS1, IPO7, NACA, HSPA5, CCT8, FAM133B, ARL6IP5, RBM24, RPS24, DNAJC2, MYH10, SRP14, LAMTOR5, GPC1, SFPQ, ATP6V0C, TPM2, TOMM20, SELENOK, KPNB1, FERMT2, NEXN, CAPZB

Column: CPR-57-e13545-s011.xlsx-muscle_vs_neuron-gene_short_name
Genes (609): AIMP1, FKBP1A, DYNC1H1, UBL5, NDUFA2, NCAM1, NDUFB10, SNRPE, CACYBP, RBM39, UQCR10, EIF5B, UBE2N, CHMP4B, MRPL23, VCP, SUB1, PPP1CA, FDPS, ACTB, THRAP3, SDF2, SLC25A3, RPL6, LAMTOR2, RPL23, SSB, ANP32B, NIP7, NDUFV2, PSMB7, ETFA, RPS11, ATP5F1B, AARS1, PAFAH1B1, PPIL1, PFDN6, SAT1, CAPZB, MRPS26, SRRM1, PACSIN3, NUCLEOLIN, ATP1A1, GLRX5, EIF3F, POMP, SLC25A5, TNNI2, RPS2, TOMM40L, HSP90AA1, ZEB2, EDF1, GRN, GPX4, ARPC2, GNAI2, ROMO1, DSTN, TMEM223, NDUFB7, DCTN2, CALM2, BZW2, ZC3H15, ATP5F1D, RPS13, ATP5PB, PABPC1, PSMC3, ACTC1, PHPT1, PFDN1, TPM3, NHP2, MAGOH, IL1RAP, NCOR2, MRPL33, MAPRE1, IFRD1, BSG, SNAPIN, COX7B, GSPT2, BTF3L4, EIF2S3, YWHAB, COX5A, UBE2H, RPS6, ANXA11, HINT2, ACTG1, MYH9, RPL32, OASL, ENO1, TIMM10, RBX1, NDUFA6, CCT2, ATP5MK, SNRPD3, LDHB, SPCS3, DNAJA2, RDX, ATRX, TIMM17B, RPL7, RPN1, SSR2, TXN, RPL26L1, PPFIBP1, NDUFB8, EIF2S2, KPNA4, CDC5L, EEF2, CKB, NPM3, TMSB4X, MATR3, TIMP3, KPNB1, PSMA4, HNRNPH2, RPS15, RPL37A, CSRP1, PFDN2, H3-5, TNNC2, UBE2D3, RPL36, EIF3A, ATP5MF, COX17, MRPS21, FAM133B, KARS1, HYPK, PSMB4, BCAP31, ILF2, EIF6, UQCRC1, RSL24D1, CRYAB, PHB1, RPS12, PDIA3, VAPB, PRPF40A, RPS7, EIF3H, PLS3, DBI, FAU, EIF4A3, MANF, RPL24, GPC1, RPL27, RPS29, SRSF3, PRRC2C, MRAS, DAD1, GNG5, PPDPF, SMARCE1, BTF3, DLGAP4, DDX46, PSMC1, NDUFB1, SRSF7, EIF3B, C1QBP, DNAJC8, MICOS13, RPS10, RPS14, MDH2, RPL19, RPL14, CCT6A, SMARCA5, RPL23A, TOMM7, NDUFB4, MYOG, LLPH, RPL15, SH3GLB1, CSNK2A1, RPL39L, PHLDA2, ZNF593, MRPL28, COX7C, BRI3, PSMB6, RPS3A, PNISR, COL5A1, CSRP2, MRPL12, MRPL27, SEC61G, HNRNPA3, PSMC6, PSMD4, UQCRC2, ZC3H13, RPSA2, YBX1, TMED10, RTF1, RPL8, ARL6IP5, PSMB3, HSPE1, ARPC3, GHITM, SERBP1, SMDT1, URM1, HDAC2, MRPL43, RACK1, PSMA3, CANX, EIF4G2, TNNI1, CCT5, FXYD6, RPS17, ATP5MC1, PIN4, TNNC1, NDUFA8, RPL35, SELENOK, ARPC4, NOP56, NME2, NDUFS5, SLIRP, YWHAE, PGK2, DYNLRB1, HSPA8, CD81, PSMB1, TIMM13, NUCKS1, PDGFA, EIF5, UQCR11, TIMP2, RPS8, POLR2F, TMEM9B, PPIG, RPL37, ALYREF, ASNS, TCP1, SEC61B, TMED2, PSMD3, GADD45A, NMRK2, ATP5MJ, EPRS1, HSP90B1, GPI, NAP1L1, RAD23A, TCF12, RPL22, CDKN1B, PRDX1, RPL11, PARP1, SRSF5, H3-3B, HNRNPU, NUDT16L1, SPTAN1, RPL17, NDUFAB1, COX7A2, EIF3D, NDUFS8, TAX1BP1, SDHAF2, EEF1A1, RPL22L1, EIF5A2, IPO7, MRTO4, PSMB2, KDELR2, UQCRB, VIM, MYL12A, ARGLU1, RPL13, DKK3, COMMD4, RBM38, GTF2A2, RAB6A, NDFIP1, ZNF706, EIF4EBP1, TRA2B, HNRNPA1, PMP22, CBX3, RPL29, ATOX1, NDUFB9, THOC7, ARL1, NEXN, NTMT1, RPL38, DNAJC7, RPLP0, UQCRQ, RAB2A, AHSA1, PSMC2, ATOH8, HMGB3, WDR3, SAP18, SOD1, GSTM3, RAB7A, STMP1, RPL36AL, SERP1, NOP58, NDUFA5, CALM1, CARHSP1, SUMO2, POLR2I, TOMM6, EIF2S1, RPL12, NDUFA12, MYL11, SNRPN, PSMD12, TOMM20, NDUFB2, PSMD7, RPS19, NDUFB6, NDUFS2, TPT1, TXNDC17, PPA1, MYH10, ITGB1, HNRNPH3, RBM10, EEF1B2, IFIT5, HNRNPA2B1, CALD1, SPEN, PRDX3, COX6A1, SNX1, IFT20, MBNL3, ERH, EIF3J, PNN, RPS21, RPL10A, SRSF11, RPN2, EEF1D, MDK, DDX5, UBA52, JPT1, HSBP1, MSN, MRPL57, CST3, MRPS24, NOP53, GADD45B, MRPL9, DNPEP, PSMA6, COL4A1, NUS1, CYCS, S100A11, MRPL35, HNRNPR, NDUFS3, CWC15, CD47, PTBP1, ZNF207, RPS27A, EIF1, EIF3G, DST, ACP1, TMSB15B, PTP4A2, LMO4, PSMD2, LAMB1, OTUD6A, ATP5MC3, NDUFS4, VDAC2, MT4, NDUFC2, SNRNP27, TIA1, MRPL24, HMGB1, IER3IP1, PFDN5, H2AZ2, RPS16, ATP5PD, MYL9, BASP1, RPL34, GCLM, CDV3, RPL35A, FERMT2, SET, SUMO3, TNNT2, RPL27A, CDH2, ARPC1A, ANXA2, PPIB, HNRNPAB, TPM1, IMPDH2, HSPB1, RPS20, PRKAR1A, EIF3E, RPL5, PDCD5, RPL30, PSMC5, BRD2, BUD31, PUM1, HSPA5, NDUFB3, HSPD1, ANKRD1, RNH1, NDUFA13, AKAP9, FTH1, EIF3M, EIF3I, RPLP1, SPCS1, NDUFS7, HDLBP, AP3S2, ARCN1, PRELID1, RPL4, TCOF1, RPS3, TPM2, HSP90AB1, HNRNPDL, HSPA9, UBE2F, IFI6, FABP3, LUC7L3, MRPL18, U2AF1, ATP5ME, NOP16, SKP1, HYOU1, UQCRHL, SNRNP25, NDUFV3, COXFA4, SSBP1, SFPQ, RPL9, ID1, ADH4, FKBP3, SYNCRIP, MARCKS, DKC1, COPE, PNRC1, COX4I1, RPS24, RPL21, NPM1, TBCA, MAIP1, PSMA5, COL1A1, YWHAH, POLR2E, TPI1, LAMTOR5, SPTBN1, S100A6, MPC2, SNRPF, PSMA7, RPL3, FXR1, CHD7, MCTS1, UBE2D2, SLC25A6, RPL7A, RPL18A, COX5B, BZW1, LMNA, NSA2, S100A10, ATP6V0C, CD99, CIAO2B, CCT8, RPLP2, UBR7, RPL7L1, COX6C, MRPL51, DES, CAPZA1, TBL1X, REEP5, PGLS, EBNA1BP2, TNNT3, RPL31, SRP9, EIF1AX, POLR2L, MCRS1, STMN1, ACAD9, GTPBP4, MYL1, SNRPD1, PSMA2, TMEM258, HDGF, EIF3L, PSMD1, ACAA2, DNAJC2, ATP5PF, NDUFB5, RALBP1, RBM24, RPS15A, RAB1B, RPS23, RAN, CHURC1, H2AZ1, SVBP, GAPDH, CCND1, YBX3, PRDX4, PSMD6, ALDOC, PPIA, RPS28, ATP5F1C, RPS4Y1, NDUFA10, MICOS10

Column: CPR-57-e13545-s011.xlsx-muscle_vs_neuron-label
Genes (37): EIF3I, MPC2, COL1A1, EIF3F, CCND1, RBM38, PAFAH1B1, PMP22, UQCRC1, RPS24, CAPZB, ATP5F1C, LAMTOR5, PUM1, NEXN, NCAM1, AIMP1, HNRNPA2B1, CACYBP, RAB2A, CCT8, TPM3, EIF3E, H2AZ2, UQCRC2, PSMC1, ETFA, SPTAN1, TPM2, SAP18, SNX1, TNNT3, TPM1, ACAD9, HSPD1, PRDX3, EPRS1

Column: CPR-57-e13545-s011.xlsx-muscle_vs_endothelial-gene_short_name
Genes (587): ATP5F1D, COX6C, ARHGEF12, RPS28, ETFA, TOMM20, RPL31, HSP90AB1, VIM, DNAJC8, COX5A, TCOF1, MPC2, ROMO1, ATP5PF, RPL24, RBM24, YBX3, UQCRB, GNL3, NDUFB5, EIF3G, SPCS3, CCND1, ENO1, ACP1, RAB2A, SGK1, STMP1, TOMM7, NDUFB1, EIF2S1, S100A6, SAP18, CAPZA1, RPL19, PGK2, NDUFB10, PLS3, PFDN5, PSMC6, MRPL43, AHSA1, AARS1, CALM1, SRSF3, MRPL23, HMGB3, NDUFS4, PSMA7, UBE2D3, HNRNPA2B1, MRPL51, NHP2, HDLBP, SNAPIN, RASSF1, FAU, H2AZ1, TMED2, CDV3, EIF4EBP1, NDUFB2, CWC15, MYL1, SLC25A3, PSMA3, NDUFA10, SEC61G, HM13, CIAO2B, MDK, SSBP1, KPNA4, HDGF, COX5B, EIF5B, RDX, NAP1L4, RPL34, TIMP2, RPL22, RPS8, CALM2, PFDN1, FXR1, RPL17, RPL6, NPM1, APC, PMP22, SRP9, FXYD6, NDUFB9, SOD1, RPS10, NDUFB8, RPS20, HOXA7, HSPA8, RPS15A, PFDN2, NOP58, PFDN6, IMPDH2, RPL13, GPX4, SNRNP27, EIF3D, CANX, PNRC1, IPO7, RNH1, ANXA2, GHITM, EIF1AX, SNRPE, PPIL1, CCT2, CDKN1B, RPL39L, RPS15, ANKRD1, TOMM6, RPS27A, ATP1A1, METAP2, PUM1, WDR3, HNRNPDL, PPIG, RAD23A, PSMD6, RPL4, LAMTOR5, HNRNPA1, ERH, PDIA3, TIMM44, ACTG1, UQCRHL, PSMA5, GADD45A, UQCRQ, ALDOC, BZW2, POLR2L, RPS11, RPL27A, YWHAE, BCAP31, GCLM, CSRP1, LAMTOR2, SSR2, MANF, SERBP1, THOC7, EEF1A1, HNRNPU, TMED10, RPS4Y1, TCP1, AQP1, EEF2, TIMM17B, GPX1, GADD45B, UBE2N, SRP14, PSMB3, EEF1D, NDUFS3, SPTBN1, PPFIBP1, NDUFA5, CSNK1A1, ILF2, MRPS26, MRPL35, HNRNPA3, MRAS, UQCRC2, RBX1, EIF3L, DNAJA2, RPL9, PPDPF, NUS1, PRELID1, DDX5, SNRPF, SKP1, RPS17, HNRNPH2, DYNLRB1, SFPQ, DES, POMP, EBNA1BP2, RBM3, URM1, NCOR2, RPLP0, RSL24D1, RPLP2, NDUFB7, PSMB1, PPA1, PTBP1, PDGFD, SRSF11, ARPC3, TNNI1, BZW1, DLGAP4, TXN, TCF12, CAVIN4, PPIA, SUB1, MYL11, H2AZ2, EPRS1, NDUFB3, EIF6, EEF1B2, SMARCE1, ATOX1, ATP5PD, RPL30, TOMM40L, PNN, FDPS, RPL27, HNRNPAB, ATP5MF, VAPB, PALD1, NTMT1, RPS23, ATOH8, SVBP, SPEN, BSG, SAT1, U2AF1, PGLS, RPL35A, GAPDH, BTF3L4, MCTS1, RAC1, NDUFB6, TFPI2, PRDX1, ITGB1, TXNDC17, PTP4A2, IFT20, ATP5PB, VDAC2, TPM1, TRA2B, ID1, TNNC2, EIF2S2, RPSA2, CHURC1, TPM2, MDH2, UQCR11, NDUFAB1, TNNC1, UBE2H, RPL7L1, PSMB7, RPL15, RPS24, KARS1, TMEM223, CYCS, RAN, EIF3E, EIF1, CST3, ALYREF, NPM3, NOP53, TBCA, EIF3I, CSNK2A1, COX4I1, CDH15, EIF3H, SNRPN, RPLP1, COL4A1, NDUFC2, ATP5MJ, BRD2, EIF2S3, PRRC2C, PSMD1, C1QBP, MYL12A, AKAP9, NDUFV3, RAB6A, ITM2A, RPS13, RPL3, SNRPD1, PIN4, SERP1, TPI1, MSN, NUCLEOLIN, PRDX4, NDUFV2, CCT5, RPL29, ZC3H15, ENAH, BASP1, GRN, HMGB1, PPP1CA, MRPL33, PDCD5, BTF3, HSPA9, H3-3B, ATP5MC3, MT4, RPL21, RPL37, ZC3H13, SF3B6, SDHAF2, LDHB, ARL1, ARGLU1, RPS29, SH3GLB1, HSPD1, RPL36, COX7C, CACYBP, ATP5F1B, RPL5, HSPE1, EIF3A, EIF4G2, RPS16, BUD31, ZNF706, RPN1, STMN1, ACTB, EIF5, TPM3, GTF2A2, RPL10A, POLR2F, SELENOK, PSMD14, RAB1B, ATP6V0C, UBA52, CHCHD10, COX17, RPS12, ID3, ATP5MK, TIA1, ACTC1, ISCA1, MYH9, SNRPD3, GPC1, PSMA2, BRI3, TALDO1, YWHAB, RPL26L1, HINT2, RPS6, NUCKS1, HSBP1, AIMP1, EIF4A3, RPL37A, COXFA4, TAX1BP1, ZNF207, MBNL3, SEC61B, PSMA4, DNAJC2, MICOS13, CAVIN1, TMSB4X, CCT8, HHEX, RPL8, CRYAB, CD99, SMDT1, MAPK4, FERMT2, RPS2, JPT1, RANBP1, PRKAR1A, S100A10, NDUFB4, MRTO4, TNNI2, FABP3, RPL7, COX7A2, ZNF593, PSMA6, NDUFA13, RALBP1, RPL38, COL1A1, GNAI2, YWHAH, RPS14, PSMB4, NDUFS2, NDUFA12, BTG1, TNNT2, SET, DDX46, DNAJC7, RTF1, HYPK, HSPA5, GLRX5, RPL12, IFRD1, PSMB6, HSPB1, EIF3J, NEXN, EIF3M, DST, PSMC3, NDUFA6, CDC5L, PSMD7, RPS3, MRPL18, NDUFS5, ARPC2, VCP, SRSF7, PSMD12, DKC1, NAP1L1, DAD1, MAPRE1, PABPC1, UBE2L3, KPNB1, HNRNPH3, UQCRC1, NSA2, CSDE1, TGM2, NUDT16L1, PNISR, TMEM9B, CKB, MRPS21, TNNT3, RPS3A, RPS7, SQSTM1, HSP90B1, CAPZB, NDUFA8, ATP5F1C, PHB1, SPCS1, PRDX3, COX6A1, SPTAN1, DYNC1H1, GNG5, AP3S2, MAGOH, HDAC2, ATP6V1D, CD47, TMEM258, FKBP1A, EIF3F, DPYSL3, PSMB2, RPL36AL, THRAP3, RPL35, TPT1, RPL22L1, RACK1, RPL11, FTH1, UBE2Q1, RPL18A, LLPH, POLR2E, UBE2D2, RPL14, SSB, EIF5A2, FKBP3, PHLDA2, FAM133B, ATP5MC1, NDUFS8, RPL7A, EDF1, H3-5, NOP56, MYL9, RPL32, PSMD4, UQCR10, PRPF40A, ELL, GSTM3, RBM39, NIP7, RPL23, DSTN, COX7B, LUC7L3, NME2, RPS21, ATP5ME, ARL6IP5, NMRK2, MRPL57, GSPT2, ATRX, ARPC4, GPI, DBI, CHMP4B, NDFIP1, MRPL28, SLIRP, SYNCRIP, CCT6A, TBL1X, ANP32B, YBX1, SRRM1, NDUFS7, SLC25A5, SLC25A6, CORO1C, CBX3, SUMO2, TMSB15B, MICOS10, RAB7A, RPS19, ACAD9, UBL5, HSP90AA1, PSMC5, PSMD2, MRPL9, ARCN1, HNRNPR, CD81, PSMC2, RBM10, PPIB, RPL23A, TIMM13

Column: CPR-57-e13545-s011.xlsx-muscle_vs_endothelial-label
Genes (35): SFPQ, TNNI1, CIAO2B, SNRNP27, METAP2, MRPL57, PSMD2, GPX4, THOC7, PSMC3, ATP5F1C, TPM3, SNAPIN, SRRM1, FXYD6, CAPZB, NTMT1, ARL6IP5, CCT8, MICOS10, ACP1, PUM1, RDX, PFDN5, TGM2, RPS24, TMEM9B, GPX1, TNNC2, TPM1, TNNT3, ENAH, TNNT2, TPM2, NEXN

Column: CPR-57-e13545-s011.xlsx-muscle_vs_blood-gene_short_name
Genes (460): PSMA2, CDV3, BUD31, FKBP1A, DNAJB2, PDIA3, HDGF, ALYREF, LSM12, OASL, BZW1, SOD1, MRPL9, HSPE1, GNG5, MDH2, TOMM6, MRPS21, CCT8, STMN1, SVBP, RPL32, UQCRC1, PSMC2, RPL5, RPL15, PABPC1, RPL7A, EIF3E, DNAJC7, SNRNP27, ATOH8, POLR2E, UQCR11, PSMA4, IFRD1, MRPL33, RPL10A, VDAC2, SNRPD1, YBX1, H2AZ2, PON1, PGK2, TOMM7, DCTN2, TMSB15B, PSMB1, SET, SMDT1, IFI6, SAP18, PPDPF, SMARCE1, ATP5ME, LDHB, UQCRB, GADD45B, RAB1B, ARCN1, NDUFS3, POLR2L, NDUFB6, ATP5PD, NDUFA5, NME2, SSR2, SPCS1, SPTBN1, RPL7, FAU, RAB7A, ATRX, NOP53, VIM, ACTG1, IFIT5, RPL12, EIF4G2, PSMB6, RPL26L1, TPM2, MRPL57, DLGAP4, NDUFS7, ATP5MF, UBE2D3, CDH15, ID1, RNH1, RBM24, RPL27, CCT2, ATP5F1B, TPM1, NDUFB1, UBE2D2, SERBP1, TIMM13, RBX1, PSMB7, BZW2, SEC61B, NCOA4, COX6C, GPX4, PPIL1, TOMM40L, EIF3A, RPS16, SUMO3, PSMD4, SNRPF, RPL14, RPL36AL, MYL1, URM1, RPS15, COX5A, PIN4, RPL4, TNNT3, SAT1, ATP5PB, NDUFV2, PPIB, MOB3A, PSMA6, RPS15A, CST3, RPL23A, RPS13, RPS3A, HSPA5, RPS3, EIF2S1, TAX1BP1, LLPH, PSMD2, PSMA3, GPI, NDUFB3, RDX, TPI1, CIAO2A, RBM38, PRELID1, MRPL43, EIF1, HNRNPR, SLC25A3, RPS6, RPS19, PSMC6, ATP6V0E1, RPS20, RPL17, NPM3, AK2, TNNT2, SUB1, TPM3, MICOS10, MYL12A, TIMP2, RPSA2, RPLP2, AP2M1, FXYD6, HNRNPA2B1, HMGB3, FABP3, ITPK1, RBIS, PFDN6, MT4, ITM2A, CD81, CACYBP, DNAJC8, SDHAF2, TPT1, BTF3, MYOG, RPL22, NDUFB10, AKAP9, RPS2, NMRK2, RPL19, NDUFB7, CRYAB, TNNC1, ACAD9, DES, HSP90AA1, RPS8, TOMM20, RPS17, HYPK, HSPD1, SUMO2, EEF1B2, DDX5, COX17, ALDOC, ATP5MC3, SRP9, MRPL51, VCP, TMED10, NDFIP1, PRDX3, PSMC3, COXFA4, JPT1, NAP1L1, IFI27L2, RPS27A, MRAS, TNNI1, CCT6A, RPLP1, MAIP1, ATP5F1D, SNRPN, ATP5PF, WBP4, ATP5MC1, EIF5A2, EIF3J, PSMD12, RSL24D1, COX7A2, EIF4EBP1, EIF3G, EIF3F, COX5B, SKP1, RPL34, HSP90AB1, SLIRP, ARPC4, NEXN, IMPDH2, RPL21, CD99, MYL11, NTMT1, HSPA9, EDF1, GSTM3, ACTC1, RPL13, PDGFD, HSP90B1, NOP58, TMEM258, STMP1, EIF2S3, EIF3D, RAN, RPL23, H3-5, POLR2F, YWHAH, DBI, EIF3M, EEF1A1, TNNI2, COL1A1, MYH15, MANF, CHMP4B, EEF2, HNRNPAB, MICOS13, ANKRD1, ZNF706, GLRX5, NIP7, S100A10, UBE2H, ERH, EIF3I, SNRPD3, HINT2, FXR1, RPL38, ISCA1, DNAJA2, RPL11, EEF1D, CDKN1B, ZNF593, NDUFA12, ANXA2, ATP5MK, CBX3, ZFAND2A, PSMA5, PFDN2, UROD, NDUFA10, PNRC1, PSMB4, RPS28, COX7B, RPL37, BRI3, PSMA7, CD47, S100A6, EIF1AX, GPC1, GADD45A, TNNC2, RPL24, ZC3H15, CALM1, FAM133B, RPL6, HSBP1, ATP5F1C, ACTA1, TCP1, NDUFC2, FTH1, PRRC2C, HSPA8, PPP1CA, ARL6IP5, ENO1, NDUFS8, NDUFV3, COX6A1, NDUFA8, RPS23, DSTN, UQCR10, NUCKS1, SPTAN1, SNAPIN, RPS10, PSMC5, RPS12, H2AZ1, SSB, ATP5MJ, H3-3B, RPL22L1, ARPC2, RPL8, RPS11, RPL39L, RPL35A, LAMTOR2, CHURC1, NDUFA13, ANP32B, GHITM, RPL36, UBE2N, NDUFS5, UBE2L3, EEF1A2, NOP56, KPNA4, RPS4Y1, COX7C, HNRNPH3, TMEM183A, RPS24, TMSB4X, RPL3, RPL30, PSMB2, CCT5, NDUFAB1, SERP1, LAMTOR5, PPIA, NDUFB2, HMGB1, RACK1, SEC61G, GAPDH, RPL9, ACTB, EIF3H, UBA52, EIF5, TBCA, SRSF3, YBX3, HNRNPA3, NDUFB8, CALM2, ATP6V0C, PGLS, C1QBP, RPL29, MGST3, EIF2S2, RPL35, MAGOH, RPL31, RPL18A, BSG, GPX1, SNRPE, PSMD7, PRDX1, FDPS, COX4I1, KARS1, MCTS1, RAD23A, FKBP3, RPLP0, HNRNPA1, NUCLEOLIN, RPS29, POMP, SQSTM1, CAVIN4, DAD1, CAPZB, RPS7, SRSF7, MYL9, CDC5L, RPS21, UBL5, TXN, RPS14, HNRNPH2, MPC2, UQCRHL, MAPRE1, NPM1, SLC25A5, NDUFB4, SLC25A6, HSPB1, BTF3L4, DDX3X, PSMD9, NDUFB5, CKB, EIF3L, TCF12, RPL37A, NUDT16L1, PLS3, NDUFS4, CYCS, RPL27A, NT5DC2, PFDN5

Column: CPR-57-e13545-s011.xlsx-muscle_vs_blood-label
Genes (36): AK2, CKB, ZC3H15, PPIA, PON1, CYCS, UROD, SQSTM1, ITM2A, PPIL1, SET, HNRNPA3, TPM2, MYH15, NDUFS3, SRSF3, SRSF7, SEC61G, PSMD2, NEXN, CAPZB, UBE2D3, TNNT3, AP2M1, WBP4, ATP5F1C, RPS24, TNNI1, HSP90B1, HMGB3, CCT6A, DDX3X, PRRC2C, UBE2D2, NAP1L1, HNRNPH3

Column: CPR-57-e13545-s005.xlsx-muscle_progenitor_vs_prolife-gene_short_name
Genes (701): RPS24, SRP14, EEF1D, HNRNPDL, UBE2C, UQCR10, EIF3L, POMP, PPIA, COPB2, RALBP1, RNF130, ANXA5, H2AZ2, COX7B, LMNA, SMARCA5, EBNA1BP2, HSP90AB1, MAIP1, COL1A2, EIF2S1, HNRNPA3, HSP90AA1, SRP9, UQCRB, TCF12, EPRS1, MRPL43, TPM2, GNAI2, HSPA9, CST3, RPL13, RPL15, HYPK, EIF3I, APLP2, ATP5F1D, ATP5PF, SUPT4H1, GRN, KIF4B, ACTR2, LSM12, RACK1, EIF5B, ATP5PB, HNRNPA2B1, MYH9, SELENOK, RPLP2, HM13, MYH10, SAP30, MRPL18, IER3IP1, NOP14, MRPS23, RPL37A, PRRC2C, ADH4, ATP5MJ, EIF3A, RPS15A, BTF3L4, CSRP1, RPS23, PSMD4, HNRNPH3, TIMM17B, RPL21, RBM10, THY1, BRI3, JPT1, NMRK2, RPN2, TMED7, MRTO4, CHMP4B, SNRPE, LDHA, POLR2F, CNPY3, UBE2G2, RPS19, WDR3, ATIC, NDUFS2, ATP6V0C, NIP7, RPS3, MRPL9, DEK, SRSF7, HSP90B1, RPL26L1, RPL11, S100A10, SLC25A6, RPL36AL, RPL31, SNRPN, POLR2I, SNRNP25, METAP2, PSMA3, ABCE1, KARS1, COXFA4, HSPB1, VDAC2, RPL6, RPL35A, TMEM258, TMSB15B, MSN, GSTM3, EIF1AX, ZC3H15, UQCRQ, TOMM40L, HP1BP3, NCOR2, ANP32B, DST, GLO1, TNNC2, GTPBP4, ACTC1, PARP1, UHRF1, HDAC2, EIF3D, BTF3, EIF3B, SSB, RPL35, CCT7, ATP5MC1, TNNI2, NHP2, BRD2, RSL1D1, AKAP9, PRDX4, INSIG1, UBB, UBL5, PSME3IP1, TIMP3, IPO7, POLR2E, PDCD5, SRSF3, BRD7, OLA1, RPL12, TAX1BP1, ARPC1A, RPL27, EEF2, CALM2, NOP56, MRPL44, MDH2, RPL39L, RTF1, HSPA8, RPL4, HTRA2, SOD1, CTPS1, TRA2B, UBE2F, VCAN, MAPRE1, SAP18, RANBP1, TBCA, CANX, PUM1, DPYSL3, C22orf39, MRPS24, SERBP1, RNH1, BASP1, NUDT16L1, ALYREF, MRPS11, CD99, ABHD14B, CAPZA2, NDUFC2, ATRX, STMP1, FUBP1, TCERG1, NASP, RPL3, DCN, NACA, PNISR, RBIS, SMDT1, SERP1, MRPL23, RPS6, COL1A1, SUMO3, SPEN, RPL36, NDUFB8, RPL22, DAZAP1, MRPL40, RPL10A, COPG1, CYCS, CCND1, TMEM9B, RPS4Y1, AKIRIN2, ZNF207, GNL3, TOP2A, TPM3, DYNLRB1, TUBA3E, POLR2L, CAPZB, ZNF706, PFDN1, GAPDH, SLIRP, CWC15, HDGF, EIF5, RAD23A, RAB7A, RSL24D1, NDUFB4, PDIA6, H3-5, IFI6, KDELR2, URM1, MICOS13, HMGB2, TXNDC17, PSMB4, PFDN5, PAFAH1B1, PCNA, AIMP1, HINT2, RPS15, TOMM7, GLRX5, TOMM6, EEF1A1, CHCHD10, UQCRHL, IFT20, PSMD6, CRIP1, RPS10, TMSB4X, UQCRC2, RPL30, SEPTIN11, S100A6, SLC25A3, NDUFA13, ENY2, NDUFV2, EIF3J, MANF, RPL7L1, NSA2, PSMC1, MRAS, CORO1C, RPS7, EIF3E, NDUFB1, CCT8, UQCRC1, CD47, STMN1, NDUFB6, PGK2, PDIA3, TCOF1, ATP1A1, EIF3H, EIF3F, COL4A1, AP3S2, ANXA1, SMARCA2, RPL37, PPP1CA, ID1, TPI1, TIMP2, IPO5, RPLP0, OAZ1, DSTN, ACTG1, COX5B, RPS29, PSMD14, NDUFV3, CSNK1A1, PSMA7, RPS11, ATP5F1B, PHB1, RBM39, CCT5, TBL1XR1, CHURC1, HDLBP, YBX3, EIF2S3, SEC11A, ASPM, ATOX1, HSPD1, TIA1, MYL12A, PPID, TXN, RPLP1, FGFR4, PNRC1, SPTAN1, SNAPIN, HMGB1, MRPS21, PPDPF, VCP, CTSV, AKR1B10, NDUFS8, RPL34, TGFB1, RAN, EIF2S2, RPS27A, S100A4, NPM3, PPFIBP1, CDC5L, LAMTOR5, ZNF593, KPNB1, NDUFA12, CKAP2, RPS16, C1QBP, THRAP3, JMJD1C, PPA1, GPC1, CBX3, NDUFB9, RPL5, CAPRIN1, PPIL1, RBX1, CLTA, LAP3, RPS14, ATP5ME, ARPC1B, REEP5, SNU13, EDF1, ASNS, SVBP, CSNK2A1, RCHY1, CD81, COPE, RWDD1, CAPZA1, OASL, COMMD3, RPL18A, YBX1, SERPINE2, CDV3, SUMO2, CCT6A, PSMD1, TPT1, ATP5PD, ATP5MK, SNRPD3, DCTN2, BZW2, RAB6A, UCHL5, PHLDA2, SET, SREBF2, CSRP2, NUCLEOLIN, CCT2, FAM133B, NDUFB3, RAB2A, SSBP1, HNRNPR, EIF6, LUC7L3, NDUFAB1, EIF3M, U2AF1, FXYD6, GNG5, TBL1X, EEF1B2, ITGB1, NDUFB5, LAMB1, EMP1, HSBP1, PSMA1, MRPS33, HNRNPU, MYF5, TOMM20, DNAJA2, GPX1, PSMA6, DDOST, PIN4, FKBP3, ARCN1, HNRNPA1, NDUFS5, KPNA4, PFDN2, LBR, TCP1, SPC25, COX6A1, NDUFS7, BSG, NDUFA8, NUCKS1, MCRS1, HNRNPAB, TMED5, DDX5, ZC3H13, COL5A1, NDUFA5, RDX, MRPL57, NDUFB10, EIF1, MRPL27, SPCS3, PFDN6, NAP1L1, HNRNPH2, SF3B6, RPSA2, ARPC4, DNAJC8, DKC1, VAPB, RPS3A, ARPC2, CDC25B, HSPA5, ROMO1, EIF4G2, NAP1L4, PSMA5, TGFB2, PRDX3, CDH15, FDPS, ATOH8, PAX7, LAMTOR2, RPL7A, ACTB, SDHAF2, RPL29, ATP5F1C, RPS20, MRPL24, LSM3, DNAJC7, NIFK, ACTR3, NPM1, GNAI3, SPTBN1, MAGOH, PTP4A2, NUS1, MCTS1, GSPT2, BUD31, SIVA1, THOC7, KPNA2, PPIB, ARGLU1, NTMT1, FERMT2, MRPL28, FKBP1A, DAD1, RPL17, RPL23A, HSPE1, PABPC1, TPX2, ATP5MF, NDFIP1, CNOT9, S100A11, SUB1, COX17, KHDRBS3, ILF2, LSM5, PNN, TMED10, PHPT1, PSMA4, WAS, ENO1, CKAP4, PSMB3, MRPL35, COMMD4, RARS1, ERH, SRP72, FTH1, RAB1B, SKP1, SEC61B, RPL22L1, RPS12, PMP22, GCLM, RPS8, RPL19, CLNS1A, ARPC3, PTBP1, SMARCE1, DNAJA1, TMEM223, LLPH, RPS28, DLGAP4, SSR2, PSMD2, RPIA, PSMD3, COL6A3, PLOD1, PDGFA, SDF2, RPL24, IFIT5, ETFA, EIF3G, PPIG, COX5A, PSMB1, AHSA1, PSMC2, YWHAB, RPL8, RPS21, RPS13, NDUFS3, SRSF11, H3-3B, DDX27, RPL9, RPL23, BCAP31, UQCR11, RALA, TIMM10, GHITM, PRPF8, COX7A2, PRDX1, GLRX3, EIF4A3, ANXA2, SLC25A5, PSMD12, CPLANE2, SRRM1, RPS2, MRPL33, PSMB7, TIMM13, FAU, AARS1, PDCL3, NME2, SYNCRIP, RASSF1, COX4I1, GPX4, PSMD7, DOHH, SAT1, RPS17, SNRPF, RPL14, NDUFB2, GCSH, MRPL12, RPL27A, UBE2D3, ATP5MC3, RPL7, COX6C, NDUFA6, PSMC5, TPM1, CCNB1, NOP16, SNRPD1, EIF4EBP1, UBR7, SEC61G, NUTF2, ARL1, UBE2N, HMGB3, ALDOC, CDK1, MBNL3, TIMM44, H2AZ1, IMPDH2, LDHB, NDUFB7, ACAD9, MPC2, SNRNP27, TMED2, TRAM1L1, SSRP1, SPCS1, EIF5A2, UBA52, PSMA2, DDX46, NOP58, PSMC3, SMC2, RPN1, PSMB6, COX7C, DYNC1H1, GPI, NOP53, DBI, VIM, PSMB2, PRKAR1A, UBE2D2, DNAJC2, PRELID1, BZW1, MMP2, SFPQ, CALM1, MRPL51, CTSK, RPL32, PRPF40A, RPL38, NDUFA10, PSMC6, MICOS10, PGLS, TMEM167A, HYOU1

Column: CPR-57-e13545-s005.xlsx-muscle_progenitor_vs_prolife-label
Genes (19): PMP22, CCT6A, PNN, PLOD1, CAPRIN1, DYNC1H1, CCT5, CDV3, HNRNPA2B1, EIF3A, CCT2, FAM133B, PARP1, PSMD2, GNL3, NOP16, HNRNPA3, TIMP3, ASPM

Column: CPR-57-e13545-s005.xlsx-muscle_progenitor_vs_myoblast1S-gene_short_name
Genes (690): EIF3A, UBE2G2, SNRPD3, GTF2A2, IFT20, KIF4B, PNISR, WIPF1, RPL39L, RPL3, RPL23A, DNAJC8, MRPL28, PHPT1, AHSA1, SDF2, RPL14, MRPS21, ZNF326, PGLS, ZMAT2, COXFA4, SRRM1, BRD2, NMRK2, SUPT4H1, MBNL3, RPL10A, EIF3F, HMGB3, KHDRBS3, CACYBP, TPM2, DNAJC2, NDUFS2, GPX4, SH3GLB1, RPL8, EIF6, ALYREF, ANP32B, ACTB, ATP5PB, OLA1, PSMB6, GNG5, RPL18A, COX5A, UBE2Q1, TIMM10, MRPL35, DUT, PSMD14, HYPK, TBL1X, PAFAH1B1, HDGF, SNRPF, PSMA1, CDC5L, RPL4, IER3IP1, RPS14, PPIG, RPL37, RPS10, SMDT1, RPL13, DNAJA1, NUTF2, NDUFB9, ROMO1, DDX46, HSBP1, HSP90AA1, TPM1, MRPL33, RPL37A, PPIB, IPO7, RPS15A, SFPQ, COL4A1, COL6A3, MED28, ATP5F1D, RPS13, MDH2, UQCRC1, POMP, NIFK, ABCE1, CCT2, NUDT16L1, METAP2, CAPZB, AARS1, RPSA2, TCP1, AIMP1, ATP5ME, NDUFC2, SPC25, ATRX, ACTG1, U2AF1, JPT1, PPIL1, RPL31, VCAN, MRPL12, RAD23A, NACA, MYL12A, COX7A2, PSMD3, FDPS, GCSH, PABPC1, RPS28, AURKAIP1, PPID, DNAJA2, GSPT2, RAN, EEF1D, NDUFB5, POLR2E, HINT2, HNRNPA3, TMSB4X, GLRX3, SNRPE, EIF4EBP1, NDUFA12, SNRPB2, EIF3I, PIN4, PFDN5, ARPC2, HNRNPH2, SRSF7, CSNK2A1, ADH4, ITGB1, PLOD1, TBCA, DYNLRB1, ARL1, MAGOH, TPT1, SOD1, RANBP1, NDUFB8, BUD31, NOP58, SNRPN, SRP72, LMNA, RPL7A, ARCN1, CPLANE2, POLR2L, PSMD1, RBM24, CHCHD10, CSRP1, RAB6A, TPX2, RPL22L1, PSMB3, SLIRP, S100A10, HSPE1, TAX1BP1, SUMO2, NDUFA5, UBE2D2, NUS1, ACAD9, DDX27, HYOU1, RPS8, ETFA, RPS2, ATP5F1B, NDUFA13, ATOX1, ZC3H13, HSPD1, GTPBP4, SLC25A3, EIF3E, RBX1, SSRP1, UQCR10, ATP5MF, PRPF8, JMJD1C, RPLP0, RAB7A, PNRC1, MRPL23, RPS23, PSME3IP1, HNRNPA2B1, RPL32, PSMC6, PPFIBP1, RBIS, RBM39, TNNI2, HMGB2, RDX, SNX1, TMED10, POLR2F, SMC2, TXN, MYH10, USP1, STMP1, NME2, RPL24, NDUFB7, KARS1, RPN1, COX17, ARGLU1, RPS16, COX6C, DSTN, EIF3D, NOP16, VCP, FKBP1A, PPIA, PPDPF, TOMM20, ATP5PD, PSMB4, ATOH8, TRAM1L1, LSM3, RPIA, SNAPIN, DAD1, BAZ1B, MRPL40, GPX1, RPS3A, PMP22, VAPB, TFDP2, MRPL18, CCNB1, PAIP2B, PSMA5, NAP1L4, CCND1, CKAP2, RPS19, EEF1B2, UBE2F, TRA2B, ENY2, KPNB1, COX5B, ARPC1B, CBX3, NDUFA10, TIMM44, RPS11, SUB1, RPL35A, C1QBP, PDGFD, LDHB, SNRNP27, GNL3, NPM1, RAB1B, GAPDH, CD99, PHB1, FXYD6, NUCLEOLIN, ATP5MC3, NDUFS5, HTRA2, HNRNPD, PNN, PSMA4, MRPS11, PSMC5, SERP1, PARP1, TUBA3E, TOMM40L, DYNC1H1, SMC3, PRDX3, PSMD4, RPL19, CDKN1B, EIF2S2, SVBP, HSPA8, UBA52, HP1BP3, RNF130, CAPZA2, PGK2, AKAP9, TOP2A, CCT8, RPL23, RPL15, RTF1, SRSF11, ALDOC, SAP18, MYF5, BRD7, COX7C, ARPC4, NASP, EBNA1BP2, PFDN4, PDCD5, RPS12, C22orf39, COX6A1, RPS24, ATP5MC1, HSP90B1, RPS3, MCRS1, CWC15, IPO5, PRKAR1A, RPS15, TOMM6, NDUFA6, PSMB2, DEK, COX7B, EPRS1, NDUFB10, ATIC, TIMM17B, PENK, TMEM9B, SAP30, CTPS1, SEC61B, UBE2C, MATR3, POLR2I, ZNF207, CNPY3, RPL34, COL1A2, GSTM3, ATP5PF, SLC25A5, PFDN1, PSMD2, KPNA4, RPL36AL, RPL9, H3-5, ENO1, CDV3, UHRF1, RPS29, RPL30, WDR3, MAPRE1, NDUFB4, BRI3, TCOF1, EIF3G, RBMXL1, RPS17, LAMTOR2, NDUFS8, MANF, NDUFS3, PUM1, RPL22, NOP56, TXNDC17, RPL27A, VIM, CCT5, TPI1, COX4I1, NDUFS4, RPL17, MRTO4, TOMM7, SKP1, SSBP1, NDUFB1, UBE2N, HNRNPH3, BZW1, ASNS, MRPS23, LYAR, RSL1D1, PRPF40A, RPL21, ATP6V0C, CD81, PSMA2, FTH1, EIF5A2, TGFB2, PCNA, RSL24D1, PTP4A2, H2AZ1, NDUFB2, H3-3B, ID1, MPC2, GLRX5, PDIA3, RALBP1, CDC25B, RPL36, SSB, FXR1, ANXA2, ATP5MJ, THRAP3, PTBP1, TNNC2, RNH1, RBBP4, SIVA1, RPN2, PSMA3, CKB, PFDN6, RPL7, SF3B6, SYNCRIP, DLGAP4, MRPS26, REEP5, HNRNPA1, SMARCA2, CALM1, LBR, MSN, MRPL9, ATP5F1C, PSMC3, CTSV, SELENOK, GNAI2, UQCRB, LAP3, BASP1, PRDX1, SPCS3, SMARCE1, EIF3J, EIF2S3, NDUFV3, NUCKS1, UBR7, RPL38, PSMA7, CLTA, MYH9, SMARCA5, RPL29, TPM3, NDUFA8, MRPL51, RPS4Y1, CDH15, TCERG1, RPL5, STMN1, PRDX4, GPC1, HDLBP, SPTBN1, NPM3, CSDE1, HSPB1, LSM12, TMSB15B, SEC11A, BIRC5, CIAO2B, NAP1L1, NTMT1, EDF1, HSP90AB1, RPL6, NIP7, NDUFV2, MRPS28, TMEM223, MICOS13, EIF4A3, EIF3H, CANX, HMGB1, CSRP2, FUBP1, XPO1, IMPDH2, APLP2, ACTC1, NOP53, ATP1A1, RPS27A, ZNF706, RPS6, NDFIP1, ACP1, TCF12, SET, PSMC2, DOHH, CHMP4B, PSMB7, BZW2, COPB2, NHP2, SNRPD1, EIF2S1, MICOS10, ARPC1A, BTF3, PSMD12, S100A6, PSMD6, EIF3L, ERH, SSR2, COL1A1, RPS7, CCT6A, CDK1, CAPRIN1, COPE, RALA, BSG, HNRNPDL, CSNK1A1, PRELID1, SRSF3, MCTS1, MRPL43, SRP14, UQCRQ, CST3, EIF1, CALM2, SPTAN1, PSMA6, NSA2, NDUFB3, UQCRC2, CD47, MRPL44, RPL26L1, EIF3M, GPI, PHLDA2, ASPM, HMGN4, PDIA6, YBX3, HSPA5, RPLP2, RPL11, EEF2, MRPL57, DNAJC7, FAM133B, PPP1CA, YBX1, SNU13, ATP5MK, EIF5B, COL5A1, RWDD1, YWHAB, HNRNPU, NOP14, LSM5, NDUFS7, ZC3H15, THY1, LAMTOR5, CLNS1A, MRPS24, MRPS33, RPLP1, DDX5, EEF1A1, GCLM, NDUFAB1, UBL5, PRRC2C, TIMP3, HSPA9, THOC7, YWHAE, PDGFA, UCHL5, URM1, MRPL24, MRPL27, SAT1, LLPH, PSMC1, UBE2D3, KDELR2, VDAC2, GLO1, PFDN2, TMEM258, PPA1, RPS20, SDHAF2, TIA1, MAIP1, HDAC2, RPL35, EMP1, TMED2, EIF5, HNRNPR, CAPZA1, PDS5B, NDUFB6, NCOR2, EIF1AX, FKBP3, RBM10, DKC1, RPL7L1, SPEN, H2AZ2, PSMD7, CHURC1, RACK1, HM13, RAB2A, TIMM13, RPL27, BTF3L4, ILF2, UQCRHL, PPIH, DBI, FAU, LUC7L3, RPL12, MRAS, FGFR4, BCAP31, LAMB1, TMED5, GHITM, PSMB1, HNRNPAB, DCN, UQCR11, SLC25A6, SH3BGRL, CYCS, SEC61G, RPS21, ZNF593, TIMP2, SERBP1, SPCS1, SUMO3, EIF4G2
